Paper: PMC13569154
Source: Rummagene, which extracts columns of genes from supplementary tables. Genes are given as human symbols even where the study used another organism, and not in the table's order.

Column: IEJ-59-2122-s001.docx-1-Angiogenesis-related_genes
Genes (15): FGFR1 EGFR CXCL8 FLT1 PTGS2 NOTCH1 ANG ETS1 FGF2 TGFB2 IL6 VEGFA PDGFB PGF EFNB2

Column: IEJ-59-2122-s001.docx-1-Hypoxia-related_genes
Genes (15): ADM EGLN3 DDIT4 VEGFA SERPINE1 NDRG1 CA9 HILPDA PTGS2 EGLN1 BNIP3 SLC2A1 PGF PDK1 HMOX1

Column: IEJ-59-2122-s001.docx-1-Glycolysis-related_genes
Genes (15): PGAM1 GPI PFKFB3 SLC2A1 TIGAR PFKP RRAD ALDOA PGK1 ENO1 HK2 LDHA ENO3 TPI1 ENO2

Column: IEJ-59-2122-s001.docx-1-Odontogenesis-related_genes
Genes (15): ZNF222 TGIF1 DSPP PHLDB3 TGFB1 MPC1 TUFT1 EGR1 SERPINE1 STAT3 FOS BMP2 KRT14 PAX9 BGLAP

Column: IEJ-59-2122-s001.docx-1-Oxidative_phosphorylation-related_genes
Genes (15): MRPS34 CAT TARS2 SOD1 GFM1 AIFM1 MAPK14 NDUFS7 FARS2 ALDH3A2 SOD2 GFM2 CDK1 PNPT1 POLRMT

Column: IEJ-59-2122-s001.docx-1-Cell_survival-related_genes
Genes (15): MYC CCND1 CASP3 BCL2 PTCH1 EGFR PIK3R1 KIT MAPK1 MTOR CDKN2A ERBB2 NOTCH1 HIF1A FAS
